Paper: PMC9822106 (part 65 of 178)
Source: Rummagene, which extracts columns of genes from supplementary tables. Genes are given as human symbols even where the study used another organism, and not in the table's order.

Column: pcbi.1010761.s009.xlsx-Epi_GEMs-V688
Genes (45): RAB20, DLG4, PURB, KLHL28, CIC, CCDC174, RAD1, PDK1, TTC38, ZNF669, PLXDC2, RPTOR, CHST2, EDN1, WASHC1, COL15A1, CSF2RA, TAOK2, INSR, SETD7, TMPRSS11D, IRF5, RBM33, TACSTD2, LY96, FLVCR1, FAS, PDS5B, THEM4, HYCC1, PCGF3, CRKL, RNF4, BCL9L, DGCR2, VHL, CNOT6, KIF1B, DENND1B, HUS1B, PRKAA1, SNX10, RNF14, TNFRSF25, ING3

Column: pcbi.1010761.s009.xlsx-Epi_GEMs-V689
Genes (48): HOXD9, NOL12, NCF1, SLFN11, PLBD1, KMT2C, CDC14A, EIF5AL1, SCAPER, HSH2D, PBXIP1, HDAC10, PTGDS, ETS2, STK39, PASK, ERAP1, ATP11B, ZHX2, ZNF345, DDX3Y, METTL22, KAT6A, NTHL1, LARP4B, JAK2, FBXO32, ZDHHC1, CNOT11, PLOD2, UBE2W, CCL21, UBXN2A, IRF2BP2, CNOT6, HELB, SIPA1L3, NVL, LTB4R, ARL4A, PSEN1, DENND4A, SLC38A10, IKZF2, STMN1, PPP1R14B, POU2AF1, EDRF1

Column: pcbi.1010761.s009.xlsx-Epi_GEMs-V690
Genes (45): PKIG, BBIP1, HAUS2, TRIP12, NMT2, SRD5A3, PLPP1, FXYD3, SLC20A1, C2CD3, P2RX7, IDO1, SAMD10, ORC4, TMEM127, MTF1, RIT1, PCNA, FBXL20, DMTF1, ZNF281, PHC1, RSAD2, DCAF16, ZNF688, ARHGAP1, C1orf54, ICOSLG, CEP290, IGSF8, XRCC4, KLK5, CENPF, SPINK6, ATP2B1, MKLN1, GPANK1, BBC3, RAPGEF3, RREB1, ATR, INPP4A, BRCC3, CARNMT1, SPIDR

Column: pcbi.1010761.s009.xlsx-Epi_GEMs-V691
Genes (45): PHKG2, CCDC14, PIGM, SFT2D2, POM121C, ANK3, ZNF92, SSBP2, ZNF701, ARID4A, MADD, GALNT2, S100A2, ALG13, FBXO28, TSPAN4, RNF144B, PAQR3, GATAD2B, ZNF775, RAPGEF2, PRKAB2, TSHZ2, ATXN1L, MRI1, HGS, SEC24A, PLCB2, ID3, TRABD2A, KLF7, SLAMF9, TTC32, GMFB, ALPK1, MSL2, MBTPS1, BCAS4, NUDT17, ECE1, NFKBIB, RNF169, ZDHHC6, RPS6KA4, AKAP17A

Column: pcbi.1010761.s009.xlsx-Epi_GEMs-V692
Genes (41): RNF6, NEK8, NT5C2, ATP6V1A, CTBS, ZNF184, VIRMA, ZNG1B, PARD6A, MAU2, SPTLC2, DIS3L2, USP22, TOR4A, RALGAPA1, GSAP, MICAL1, MFHAS1, GDPD5, ABHD14A, ANKRD36, TCAF2, AGAP4, TGFBI, COL15A1, SYNJ1, EEIG1, S1PR5, TAF3, S100A12, ASNSD1, NCOA2, USP12, SMCHD1, PGAP3, CCNL2, TBC1D14, CC2D1A, PRKAA1, CHD1L, SF3B3

Column: pcbi.1010761.s009.xlsx-Epi_GEMs-V693
Genes (46): KIDINS220, SAMD1, SDE2, ZNF506, PPP6R2, ASAP1, LTBP4, HSPB8, ATOSA, RHCG, DBF4, LMO7, AGFG1, TLNRD1, UBE2W, VAMP4, SNRNP48, RAB27A, IVNS1ABP, STRN3, OPA1, ERP27, SDR39U1, MLLT6, KIN, ARAP1, GPANK1, FAR1, LAMA3, ZNF155, APOL3, RHOB, NCBP3, MKNK1, MIA3, SPEF2, DNASE1, MB, CMC1, PNPLA2, PLXNB2, TRIM58, ATG9A, DMGDH, GRAMD4, PAQR7

Column: pcbi.1010761.s009.xlsx-Epi_GEMs-V694
Genes (44): DTX3, PLCG1, CBR4, R3HDM2, ZNF644, UBE2Q1, FOSB, TMUB2, ATG2A, GPR137B, ATP11B, BACE2, ATXN3, SPEF2, UQCC5, DIDO1, HTRA3, P4HTM, ARAP2, TNFAIP2, SLC25A53, SERINC2, PRKAR2A, CLCN7, PUM1, WDR82, MBD5, METTL15, RNF113A, PEX39, SPTY2D1, GTF2B, DYNLL2, MKNK2, THAP1, CFAP20, PDK1, SNIP1, CCDC82, PGGHG, ADGRL4, RPUSD2, KIAA0319L, SFR1

Column: pcbi.1010761.s009.xlsx-Epi_GEMs-V695
Genes (48): SLC5A3, KIF13A, PIDD1, UBE2W, PROSER1, COG2, FAM199X, INPP4B, SFXN5, XRN1, TNFRSF18, FBXW11, FAM110A, MED16, CENATAC, AP1G2, STRN4, VCPIP1, SYT15, PAQR7, DHRS1, AKTIP, THAP5, WNT5A, SORL1, C1orf54, SYNGR1, ZC3H6, CNPPD1, FAM91A1, MON1B, ZBTB34, PYROXD1, NUP107, BORCS6, KLHDC4, PLCG2, TENT5A, STK32C, SUGCT, SETD6, ZFR, HECA, TNPO3, GADD45G, DEFB1, MIDEAS, MTMR3

Column: pcbi.1010761.s009.xlsx-Epi_GEMs-V696
Genes (47): NUFIP2, FAM25A, ZNF251, PBRM1, MT2A, VPS11, ALDH3A1, GNB5, STK38L, COG8, C3orf62, HNRNPLL, TC2N, ZNF407, CXADR, LOXL1, ZDHHC7, ZNF644, PPP1R3B, ZNF16, CARF, MED13L, TAS2R4, OPN3, CASP2, AGER, TRAF6, GIGYF1, TAF13, CBLB, NIN, TMEM80, DHX34, HES1, FBXO9, B4GALT5, CEACAM5, TMEM106A, TFDP2, YPEL2, CKS2, KANK3, C2, SEC23A, MAP3K3, OLFM2, KBTBD2

Column: pcbi.1010761.s009.xlsx-Epi_GEMs-V697
Genes (45): SUZ12, PPP1R21, ZMYND8, TXNDC11, DLG1, BKGD, PLCB1, ZNF516, ELN, RAB27A, THAP5, SP140L, ST3GAL5, ZNF169, STAU2, UBE4B, DGCR8, RASA2, PARP8, STAG1, STXBP6, EDRF1, PATJ, ACP6, SIPA1L1, EPHA1, NMB, BOLA2B, UAP1, PKIB, FAS, FADS3, RAB24, MXRA5, ASB2, CCDC9, CES4A, GPAT4, SHLD1, SETX, TFDP2, SYNJ2BP, ZNF41, STX12, SLC39A8

Column: pcbi.1010761.s009.xlsx-Epi_GEMs-V698
Genes (47): ZNF605, PUM2, CERK, POC1B, ZNF302, ZNF507, ARFGEF1, VWA1, WDR26, SNIP1, ZNF644, INO80B, TBL1X, ANKRD28, DGKH, SPRR3, FBXO3, SNAP47, OTULIN, FSTL1, VNN1, SLC17A5, RABGAP1, RPS6KA4, ZBTB33, SLC39A9, THAP6, OGFRL1, XPC, HEATR1, CCP110, WDR7, QRICH1, HAGHL, COG2, TSC2, WDR82, SAMD8, SYTL2, LOXL1, ARL4A, STIM2, IGIP, AKAP17A, SLC38A9, CREM, LAMB2

Column: pcbi.1010761.s009.xlsx-Epi_GEMs-V699
Genes (45): UACA, ASTE1, EVI5, MAP2K4, POLD4, RPS6KA5, MRNIP, RALGAPB, SLC39A10, NFATC2IP, ZCCHC8, ACSS1, KANSL2, SLN, PSPC1, ERGIC1, STAT2, GNB5, ZCCHC3, HMGB2, PIP4P2, HECA, LRRC37A2, KRIT1, SAMD10, ZNF277, LRRC58, EGLN1, SAA2, ZKSCAN1, LYL1, TMCC1, LSR, SERPINH1, ATP13A3, FOXJ3, GREM1, MLH3, PDLIM5, NXF1, SIN3A, ACAP3, IGFBP5, PIEZO1, IFIT5

Column: pcbi.1010761.s009.xlsx-Epi_GEMs-V700
Genes (41): TLNRD1, MTF1, AP3M1, CHORDC1, GAPVD1, RXRA, TOR1AIP2, XIAP, MIS18BP1, PI4KB, MINDY2, MBD2, CD59, PARP4, POLR2M, PANK2, FCRLA, TMEM41B, SPTLC2, AEBP2, IL23A, STIM2, CCDC57, TAB2, MMP11, LRRC7, CCSAP, FBXO3, GPM6B, OSTM1, DNAJB4, MAP3K7CL, H2AC8, UBR3, CACNA2D4, NBN, ZNF587, PHKG2, IRAK3, AKT2, KLF10

Column: pcbi.1010761.s009.xlsx-Epi_GEMs-V701
Genes (43): CKAP2, ATG2A, ZNF548, TRMT10B, UBE2C, EPC2, SOSTDC1, FBRSL1, ITM2C, CSNK1G3, GOLPH3, H2BC11, GNS, TAF3, C9orf72, SMNDC1, HECTD4, STRADB, RORA, CCDC14, BAMBI, KYNU, NR4A2, MLLT11, UBE2Q1, KDM2B, KMT5B, SMAD5, PRPF3, C12orf60, IL1A, DIPK2A, ARIH1, EPS8L1, NEK7, TOP2B, VPS8, ERGIC1, NR1D2, CDK5RAP1, FNDC3A, CMIP, FGD3

Column: pcbi.1010761.s009.xlsx-Epi_GEMs-V702
Genes (46): IST1, CWF19L1, FBXL3, SLC51A, DNAJC10, ZNF891, CCNYL1, STK39, DGKD, WNT5A, AKAP8L, SESN3, ETV7, PELI3, IFI27, PSAP, CHCHD6, PTAR1, SGSM2, MEI1, TMEM60, TAFA2, ARL8A, PDE7A, CENPC, SLC25A37, SYNC, TPP2, KLRC2, SS18L1, ENDOV, ZNFX1, TMSB15B, UHRF2, KRT6A, HMGCS1, NPLOC4, IGFBP5, MIGA1, CD86, HCFC1, COL1A2, TMEM107, PHLDA1, PREPL, GXYLT1

Column: pcbi.1010761.s009.xlsx-Epi_GEMs-V703
Genes (45): TBC1D20, FURIN, PRR7, CAMK2D, GAPT, CARS2, SUSD6, C6orf132, ZNF117, RNF6, ICE2, XRN1, ASGR1, DSE, PCYT1A, ZNF200, LYPD3, KRI1, HIP1, SBF1, LUM, GDAP2, LAMB2, C10orf95, COG2, SUGCT, FGF4, MAPK8IP3, GABPB2, GSK3B, ABCD1, SWAP70, WDR83, PLA2G7, SPTBN1, XPA, PPP4R3B, STAT2, RELCH, HDDC3, STC2, NRIP1, ZNF277, TRIM25, CES2

Column: pcbi.1010761.s009.xlsx-Epi_GEMs-V704
Genes (43): ZNF687, HPS4, SYNJ2BP, LRRC37A2, SCAMP1, NUDCD3, RUNX1, TTLL3, SENP5, SLCO3A1, RENBP, SMG7, HNRNPUL2, KCNMA1, RABL2B, PANK2, STC1, BBS9, SH3BP2, CREBBP, FBN2, TGM1, PPOX, CASC3, FBXO3, TMEM154, SHC1, LMO7, CXCL1, ELP2, TENT2, ZNHIT6, NLK, LENG1, USE1, MTRFR, INPPL1, RHOT1, SLC25A24, EXTL3, MGRN1, SDR42E2, FOXK2

Column: pcbi.1010761.s009.xlsx-Epi_GEMs-V705
Genes (44): RAPGEF1, NGDN, SCAI, TARBP1, ZNF225, SMARCC2, AGO2, SETD2, CSF2, ANAPC1, H2BC11, RNF168, ATXN2, ZNF692, PDPK1, ZSCAN5A, KIAA0232, SPRTN, FBXO21, ARIH2, BAMBI, RPAP2, MAPK14, EXTL3, CDK1, KIF13B, AP3S2, GPD2, RASGRP1, KIF13A, EFR3A, TRIM11, CDC42EP3, EXOC6, CARNMT1, TMEM140, PRAM1, KCNQ1, CNPPD1, DNAJB4, RALGPS2, PLXNA3, ACADSB, UBR4

Column: pcbi.1010761.s009.xlsx-Epi_GEMs-V706
Genes (47): TSPAN5, CCDC186, C2orf69, NPC2, LIMA1, RFFL, WDR26, TMUB2, RASSF3, ZNRF1, ADRB2, ZNFX1, SF3A1, ZCCHC10, HCFC1, SUZ12, LRRC58, ZMYND8, TSC1, ZNF675, MTFP1, TMEM120A, TRPS1, RBMXL1, ASCC3, ARIH2, CST6, SLC26A11, ABHD17A, MYADM, AKR1C2, CUL4A, PTP4A3, CIDEB, TSPAN2, CBR4, AP3M1, FBXW7, ACCS, ZC3H12D, GPCPD1, TC2N, RALGDS, DNAJC5, VPS45, CDH13, FAM8A1

Column: pcbi.1010761.s009.xlsx-Epi_GEMs-V707
Genes (45): WDR48, ARSA, SLF2, ZNF675, XPO1, ZFC3H1, SF3B3, ADNP2, ADAT1, LETMD1, TOPORS, SIDT2, ZBTB35, KIAA1328, MED13L, ATXN2, AP2B1, NADSYN1, MAP3K7, GALNT2, MAP4K4, TRMT10C, FASLG, REL, POGZ, TNK2, WBP1, SESN3, RPP21, SPTLC2, PTPRN2, ANKRA2, CTSO, CDADC1, EVI5, CAAP1, MTMR11, ANKRD28, KAT6A, VIRMA, HGSNAT, PLEK, MMS22L, B4GALT5, SMAD3

Column: pcbi.1010761.s009.xlsx-Epi_GEMs-V708
Genes (47): TNFRSF18, RGCC, RASSF2, CMC1, SETD1B, COX4I2, HSPA1A, PATZ1, SPTLC2, CCL28, PLAT, ASAH1, CUL5, UBE2W, ZNF385A, STRN3, ABCA7, DENND2C, STAG3, GTF3C1, TDP1, OSGIN2, FBXO48, SFT2D2, TNKS2, KCNJ2, RNF103, KDM2A, UBR2, PILRB, GFOD1, CACNA2D4, MVD, CNOT11, ZNF394, SDC2, SAA1, ZNF280D, SYNPO, RDH13, FGFBP3, SNCG, XRRA1, WDR73, LRRC8C, VEGFA, BTN3A1

Column: pcbi.1010761.s009.xlsx-Epi_GEMs-V709
Genes (44): VPS13C, RBM33, TVP23C, ATXN7L3B, KIN, BACH1, PURA, SLC7A6OS, CALCOCO1, TAF6L, CBX4, KIF21A, C17orf67, THBS1, TMEM191C, STRN, IVNS1ABP, RPRD2, DTNBP1, GKAP1, FHIP2B, KLHL17, TMEM107, UBQLN2, HIPK1, SPINK6, PRIMPOL, ING1, UBR3, VPS13A, AREL1, P4HA2, CD302, DRC8, SLX1A, CDH11, GM2A, DSG3, SH2D3A, HDIP1, SEPSECS, LDLRAP1, PRXL2A, LYAR

Column: pcbi.1010761.s009.xlsx-Epi_GEMs-V710
Genes (48): SLC9A6, TMEM65, KRT80, MIIP, CNEP1R1, BANP, BOD1L1, FNDC3A, LGMN, NUMA1, TLE3, TASOR, AGPAT3, ATP11B, SPRR2D, ABHD15, ZNF615, ZRSR2, PBXIP1, RYBP, NBR1, MICAL2, DDX3Y, RETN, CLU, ABHD17A, AMN1, BEX5, GTF2IRD2, SYNE2, ABCB7, TRIM73, ZBTB2, SHTN1, ELF3, EXOC1, MDFIC, TLE4, PTPRS, GADD45G, ARHGAP18, MRTFB, AP1G2, SH3TC1, PELI1, ARHGAP26, MVD, NFYA

Column: pcbi.1010761.s009.xlsx-Epi_GEMs-V711
Genes (47): RELT, NUP160, MMS22L, URGCP, CCDC174, TMEM60, ZNF669, ATXN7L2, YJU2B, DNAJC16, ANKRD13A, HIC2, PANK2, ZNF700, RCAN1, MTM1, P4HTM, VPS39, DENND3, BAG5, TMEM170B, TIFA, MAP2K7, APP, DTNBP1, SH3TC1, MLYCD, POLR3E, ZNF155, SEC31B, NAPEPLD, SYNC, SMCHD1, RNF44, ATF3, LAMC2, MIA2, PRPS1, GALNT2, VPS45, MRPL1, STARD3, FAR1, UBLCP1, GNB5, TNFAIP6, SLC7A5

Column: pcbi.1010761.s009.xlsx-Epi_GEMs-V712
Genes (47): SYNGAP1, PCYT1A, SPNS2, TLE3, NUP43, ACER3, SLCO3A1, STK38L, RNF14, GPR155, FGD3, MIB1, VRK3, UBE4A, C2orf68, FBXO3, JUNB, GNS, MFSD11, SARDH, PPP6R1, THAP5, RERE, SHPRH, NRP2, MLLT10, NACA2, GCNT2, PATL2, BROX, AGMAT, ZNF254, MYO6, CCDC32, BACH1, APOL1, PRMT7, CST3, ATP2B1, AKTIP, URGCP, PRKAB2, SUCO, CCNA2, PPP1R14B, ZC3H7A, NHSL2

Column: pcbi.1010761.s009.xlsx-Epi_GEMs-V713
Genes (49): E2F5, ARIH1, CDK5R1, AKAP17A, TARS3, POGLUT1, DST, KCNQ1, RUNDC1, OXR1, PYGO2, AQR, NOL12, PGGHG, CMPK2, CCL8, PIK3CA, DCAF8, ALG13, MAP7D3, ZNF761, BBS9, STEAP1, RFX5, HES1, FKBP15, BDKRB2, PPWD1, ATP1B1, ZMYM6, RIT1, DDX19A, RCN3, MED14, CBLB, MSH3, ZC3H12D, GOLM2, ABHD3, ZNF573, S100A7, KRT16, NAF1, TRIP12, SLC38A7, TMEM107, NPW, ATP13A3, GABARAPL1

Column: pcbi.1010761.s009.xlsx-Epi_GEMs-V714
Genes (44): TMEM62, HS3ST1, AEBP1, PYGL, ITGB6, HDDC3, TMUB2, H2AC8, SPOP, OSBPL5, ZNF107, PYGO2, GATA2, ALG13, CUTC, PPM1A, LRG1, NSUN3, XYLT2, PLEKHO2, ZNF493, RBBP5, BTN3A3, EAF2, SYP, CCDC80, ARMC7, KMT5B, ATXN1, RETREG3, DAAM1, KDM3B, MRE11, CHD1L, MTMR4, POGK, FAM76A, IL17RB, ZNF845, SFR1, TRIQK, RARA, DYNC1LI2, HAUS2

Column: pcbi.1010761.s009.xlsx-Epi_GEMs-V715
Genes (45): SHC1, GCA, THRA, TUBB, DGKH, PPM1K, LGALS9B, MAP4K2, NGLY1, PHF6, SPATA13, CEACAM5, DBF4, SOBP, RMND5A, SUPT20H, LIPE, PHTF2, RHOBTB3, ZNF688, CITED2, XRRA1, STK38, ACP5, BLOC1S6, FAABTP, SOAT1, SUZ12, CRTC2, STN1, ZCCHC3, KCNK6, BRD1, DUS2, NBPF19, KCTD18, DIPK2A, TGFBRAP1, CD300A, FAM117B, SDR16C5, CENPM, GSTP1, SERPING1, USPL1

Column: pcbi.1010761.s009.xlsx-Epi_GEMs-V716
Genes (47): CLDN11, PRRC2B, ACP6, SMG7, NCALD, SECTM1, KRABD5, TBC1D15, PIEZO2, TRIM11, GNG4, TRAF3, PLEKHG2, PCOLCE2, D2HGDH, TENT2, LRRC8B, SNRK, CDADC1, TNIK, MKLN1, LIMD1, H1-3, ZNF236, MORC3, MED15, GCNT2, POLR2J2, LENG1, NEK4, MAGT1, CNN3, TTC39B, NR4A3, IL4R, CUX1, GPANK1, ZNF335, CUL5, RPRD1B, RAB2B, KRT7, ZNF688, ITPRID2, WWC3, CXorf38, RPAP2

Column: pcbi.1010761.s009.xlsx-Epi_GEMs-V717
Genes (46): MED13, DNAJC16, SNX18, EGLN1, MED29, PRRC2A, H2BC11, PDPK1, SENP1, FURIN, MICA, JOSD1, HSPBAP1, ICAM1, LRIF1, KDM3A, TFRC, CUL5, XKR8, IGFBP4, NRAS, DHX38, ANKHD1, USP18, SBNO2, POLG2, H1-4, PREX1, RPS6KB1, HBB, DOCK10, RAB21, EPCAM, PCED1A, ARHGEF40, XRN1, UBE2G2, PCNX2, SRRT, THUMPD1, ZNHIT6, CSNK2A2, A2ML1, DENND2D, BLTP3A, RGS14

Column: pcbi.1010761.s009.xlsx-Epi_GEMs-V718
Genes (43): ARAP2, MAP3K3, PSEN1, TRPM7, FHIT, MROH1, ZMAT3, CCDC80, DKK3, UFL1, TNFSF14, IFITM3, PANK2, ECD, ZFP91, FUCA1, TFE3, WIPF2, BICD1, PMEPA1, ADGRE2, SUPT6H, B3GALT4, CNOT4, CNOT9, AGO3, AP4E1, TRAK2, SPOP, CMIP, MXI1, NECTIN4, AFTPH, GBP1, DNAAF2, NBPF14, SIPA1L3, FILIP1, THAP5, TNFRSF18, POGZ, KIR3DL2, RIPK2

Column: pcbi.1010761.s009.xlsx-Epi_GEMs-V719
Genes (44): IKBKE, MAN2A1, MAP3K8, TAFA2, LCAT, CXCL2, LINS1, FLOT2, RAB3GAP1, KLF7, USP12, HOXB2, NEK4, SLC4A7, SLC25A44, SEL1L3, GPR155, GLMN, AP1G1, SEC23A, HUS1, UBLCP1, TTC7A, FBXO38, ZNF500, RPRD1B, PARP4, AZI2, TUBB2A, FBXO31, PRKAR2A, CNOT4, FAM217B, NUP43, TNFAIP2, GATAD1, TNFSF15, SGSM3, GNAQ, RLF, KCTD13, MAP1LC3B2, S1PR5, FOLR3

Column: pcbi.1010761.s009.xlsx-Epi_GEMs-V720
Genes (43): CCDC88B, EGFL6, EHMT1, TBC1D10B, ERN1, SPTY2D1, AQP3, POLI, ZNF33A, DGCR8, NISCH, NDST2, AGO2, RAP1GDS1, LGALS3BP, KANSL1L, CHD1L, CEP162, MME, ZNF770, PRSS8, ARAP1, QPCT, RCHY1, TEP1, FRAT2, C1orf174, CCNT2, SLC20A1, CPSF2, HNRNPUL2, VPS39, HPS3, SPARC, NUP214, SDC2, SLC30A7, COL18A1, ARID3B, LINS1, DOP1B, AJM1, PIP5K1B

Column: pcbi.1010761.s009.xlsx-Epi_GEMs-V721
Genes (45): PCNX4, FAR1, PTGER4, DNAJC13, SEC24C, DMAC2L, CHD8, PDE12, ZBTB11, ADAM15, CXCL8, RNF144B, GJB6, CPSF7, SSH1, EPCAM, EPHX2, CTBS, PARP10, KLHL20, CASP10, ESM1, RFX3, TCEAL9, CDAN1, RPS6KA3, MFAP5, TRMT1, PHF12, SAA2, ENDOV, STEAP2, FAM13A, DERL3, TMF1, RASGEF1B, BOD1L1, PARD6A, VPS18, RBM47, ARL8B, UIMC1, NCK2, ZNF451, SDC4

Column: pcbi.1010761.s009.xlsx-Epi_GEMs-V722
Genes (44): VCPKMT, TMCC1, USP36, TRIM33, SUZ12, CST7, OMA1, DCP1A, SMCO4, BGN, DCAF16, RPL23A, ESCO1, TMEM170A, HIF1AN, LIPA, INSIG1, EFNA5, OGFRL1, TMEM181, CEMIP2, CCDC30, TLNRD1, DST, VMAC, CREB1, CEP135, TBL1X, UQCC5, NT5C3A, LRIF1, TRIM52, HDDC3, BCO2, AMMECR1, BLTP1, GOLGA7B, ENPP4, SERPINB8, CHUK, ARSG, SH3YL1, MAP3K1, CA11

Column: pcbi.1010761.s009.xlsx-Epi_GEMs-V723
Genes (45): VRK3, DDX19A, PDE12, S100A4, CCL28, ZNF236, TMEM127, PCID2, ZBTB25, TPD52, KIF5C, PHC2, ADA, VEGFA, APOE, GCH1, CAPS, ASNSD1, MIOS, RMDN2, PDS5A, DUOX1, TPCN2, FCF1, UBOX5, SMC1A, KLHL18, METTL4, STK39, ALKBH6, SLC25A38, FCHO1, NUDT16, PLBD1, INPP5F, LMOD3, U2AF1, PCNX4, ZNF518A, PPM1A, TNK2, ZNF764, RSKR, SCAPER, ABHD5

Column: pcbi.1010761.s009.xlsx-Epi_GEMs-V724
Genes (49): ZC3H10, SEC23IP, NEIL2, NKD2, VMO1, TAF6L, SLC25A30, PRRT2, PLEKHA1, KCTD20, MAP3K7CL, NUPR1, FBXO34, PTER, IRF5, TMEM63A, NEK8, GK5, SDR39U1, RNF38, NBAS, TAF1, AKAP8L, ZBED6, EGR1, SMIM22, THAP7, RFWD3, RNF41, SLC2A1, TYROBP, ESCO1, RAB3GAP1, WNT5A, KLK11, CLOCK, PROSER3, ABHD2, CDKN2A, CAVIN3, ZNF678, GABARAPL1, METTL17, GPANK1, PSPC1, RBM33, RNF43, TCF20, ASNSD1

Column: pcbi.1010761.s009.xlsx-Epi_GEMs-V725
Genes (46): AP4E1, ANGEL2, MLXIP, DYRK1A, KIAA1143, THBD, CDKN2D, NR1D2, TLR5, F8A1, CPQ, NCOA6, ARID4A, HIPK3, NBPF10, ITPKB, UBR2, PRRX1, ATXN7L3B, ENTPD4, SP3, ARK2N, P4HTM, ZNF844, RFX5, RNF130, MON2, SHTN1, GTPBP1, MAP3K7, LY96, MSLN, UBXN2B, ELP2, ZNF432, GCHFR, CTSV, BICRAL, CRKL, ZDHHC21, NXPH4, RBP1, FUT8, ZFYVE26, EEIG1, ADGRG1

Column: pcbi.1010761.s009.xlsx-Epi_GEMs-V726
Genes (42): MICU2, ZFX, SOWAHD, KIAA0232, PPM1F, ACAT1, DGKQ, KIN, EP300, FAM228B, TMEM267, FBXW4, NCOA4, HCAR2, PCNX4, SF3A1, MIDEAS, TTC22, RAPGEF1, RNF130, PCYT2, SPATA33, NUP98, COQ7, ZNF738, PHKG1, SP1, VEZF1, ERO1B, AP1M1, CARNMT1, NR4A1, SMCHD1, PPP2R5E, ZNF680, RIPK2, USP7, ZNF652, RUNX2, SCAMP4, ZNF646, UBE4A

Column: pcbi.1010761.s009.xlsx-Epi_GEMs-V727
Genes (45): VPS33B, TUBGCP4, CA2, ELP2, IP6K1, NTNG2, GCLM, STXBP2, ZNF264, TMEM106A, NPRL2, LAMA4, SNRNP48, TTC9, BOD1L1, UAP1, TNIK, SIN3A, STAG3, TARS3, RIC8B, BEX2, KPNA2, VEZF1, MPZL2, SERPINH1, PARP12, CAV1, SGMS2, SLC7A6, TBC1D2B, RTP4, PLA2G2A, IGIP, BCL2L14, NUP50, RHOT1, ZNF606, STAU2, NEK9, EIF5A2, KHDC4, PGLYRP2, EGFL7, ZNF736

Column: pcbi.1010761.s009.xlsx-Epi_GEMs-V728
Genes (44): PABIR2, DNHD1, GAPVD1, TRIM11, CDAN1, SDR16C5, EXOG, FAM117A, CYTH3, TBXAS1, SDE2, ETFDH, EPB41, RFFL, INPP5K, SPIDR, SCX, CDS2, BRD9, PLPP5, TLR10, PRPF18, NOTCH1, NR1D2, UTY, CRY1, DNAJC5, SLC35E3, SNED1, ATP6V1E2, MTHFSD, WDR6, PDPK1, LRP3, BAG5, AP5B1, CYP4V2, GPD2, SYNC, ASXL1, TRIM8, RENBP, SLC20A1, PRG4

Column: pcbi.1010761.s009.xlsx-Epi_GEMs-V729
Genes (45): WASHC2C, LPCAT4, ZFP91, BRPF3, NUP107, COL3A1, ZNF8, TMEM245, DMTF1, RANBP2, RHBDF2, PIAS3, SORD, FAM219B, SP140, MT1M, SPON1, LST1, USP4, CPEB3, KLHDC10, MTRFR, ZNF451, ASCC3, KRT6B, GLMN, STRN4, TSC22D1, ADNP, PDE4D, PDK1, SGK1, WWTR1, RAB20, CDS2, HSPA1B, SCPEP1, UVSSA, ZBTB20, FKBP15, TP53INP1, TTC21B, TRMT6, WDFY4, CCDC18

Column: pcbi.1010761.s009.xlsx-Epi_GEMs-V730
Genes (43): KANSL2, CREB5, NAA30, PNPLA8, TMEM80, CPEB4, STARD3, KPNA6, AGFG2, SPOP, KSR1, DCAKD, INPP4B, ATG2A, GEMIN7, ZNF91, HACD1, ATP6V1A, MLYCD, AP5B1, ICA1, MYH11, FMR1, ARMC8, PLA2G6, PHKG2, CDK13, APH1B, SOX18, TAF6L, GABPA, NCOA3, DYNLL2, DHRS1, ZNF502, BCAT1, FCER1G, ATXN7L2, TBC1D9, ETFDH, ZNF7, SPINT1, ATP6V0A1

Column: pcbi.1010761.s009.xlsx-Epi_GEMs-V731
Genes (45): CD93, SQLE, PSTPIP2, STARD3, PLPPR2, TRIM35, TESC, SS18L1, SORT1, MT1G, PTPN9, EVI5, PIP4P2, SCAMP4, CTBS, TLR2, STAT6, ARID2, ZNF292, SERPINB3, FKBP11, CKLF, FOXP4, KAT8, EXOC2, MAVS, ATF5, CES1, CRADD, HMBOX1, ERMN, OTUD1, IKZF2, ORC2, EGFL7, RSKR, CXCL1, MICAL3, SLC9A9, DOP1B, RP9, TMEM167B, UBE2G2, PIGA, ANKRD36B

Column: pcbi.1010761.s009.xlsx-Epi_GEMs-V732
Genes (41): HIPK3, CAMK2D, WDR6, MMRN2, ZNF107, LRRC75A, CAMKK2, NPTN, STAM2, DMAC2L, STX16, RNF41, ICA1, PPP1R35, RDH11, KRT6B, NFAT5, TTPAL, KMT2B, ENDOV, ADPRM, RHOB, DPF2, ATP11B, THAP1, HERC6, PATJ, WIPF2, ARK2N, PSME4, LETMD1, DENND10, PNPT1, PIK3C3, KDM5C, CWF19L2, OXNAD1, SLC9A6, BLNK, NUMA1, MTMR11

Column: pcbi.1010761.s009.xlsx-Epi_GEMs-V733
Genes (43): DUSP4, SP140L, ZNF500, NLRC5, IL3RA, IFIT5, RALGAPB, SYCE1L, GEMIN7, SYNE3, TMEM158, BIRC3, EXOSC6, CDS2, POMT1, GADD45A, WIPF2, MEF2A, PPP1R3F, UFL1, KRIT1, CCDC180, MMP17, DCTN4, HSPG2, GBA2, MMRN2, ZNF786, NUDT19, POLR2A, EPHB6, HERC4, SORBS2, IKBKE, NEK7, GALNT2, SMG5, P4HTM, KCNQ1, MILR1, IQCB1, FST, COL1A1

Column: pcbi.1010761.s009.xlsx-Epi_GEMs-V734
Genes (45): TRAPPC11, SENP3, NLRP12, QSOX1, SCAPER, NUP214, SLCO2B1, MUC1, PSD4, TMEM87B, PDE7A, TARBP1, ARL4C, DPP8, LMBR1L, ATG9A, NMB, LYRM7, ALDH3A1, SLC2A3, CRYZL1, DDX10, ZNF302, STX3, GBP3, VEZF1, C12orf76, NABP1, RCOR3, XPO6, AMDHD2, LOXL2, PPM1A, CDCA7, PIK3CA, RARRES1, TNRC6A, RPS6KA4, TMUB2, CHMP6, CMTR1, PPP1R10, GNB5, FRMD3, SHLD2

Column: pcbi.1010761.s009.xlsx-Epi_GEMs-V735
Genes (48): IFIT2, QRSL1, SLPI, GABARAP, CH25H, SMURF2, CDC14A, FKBP4, SNX13, ZCCHC8, TUBGCP4, FAS, SPRR2G, ACKR1, SLC17A5, RALGPS2, HYAL2, SPTY2D1, LGMN, DPF2, CCDC28A, SLN, SPARCL1, ASNSD1, SLC16A13, NCK2, LPGAT1, PRCP, SORD, PPP1R3E, COL15A1, RETREG1, SLC38A10, SERPINB5, IST1, NPW, ZZEF1, EBI3, ARK2N, ZNF721, LRBA, TRIM41, FBXW7, SLC36A4, USP22, NVL, SOCS1, STK11

Column: pcbi.1010761.s009.xlsx-Epi_GEMs-V736
Genes (43): TTF1, SETD7, BEST1, PIDD1, SNX13, GRB10, MEF2D, SGMS1, ARHGAP1, ICE2, NT5C3A, LRRC8D, RUNX1, DGCR2, ZC3H12A, AKT2, RXRA, P4HA2, EFEMP1, DUSP10, A2ML1, EPB41, TF, ADNP, PRPS1, NPHP3, RNF135, BORCS5, SH3BGRL2, EML2, NFX1, LETMD1, INTS8, RHCG, PTAR1, NXF1, SLC7A7, CSNK1G3, IL18R1, EXOC6, KPNA6, CALD1, SLC71A2

Column: pcbi.1010761.s009.xlsx-Epi_GEMs-V737
Genes (47): SF3B3, CCDC126, DTX3L, LMBRD2, SLC30A7, ENC1, ARHGEF11, SMPD1, CREB1, BLOC1S6, G2E3, FBXO44, KLK10, SYS1, SLN, GALK2, HIPK1, RALGAPB, MKLN1, CHCHD6, TMX3, B4GALT1, DDIT3, HTT, HIVEP2, ARRDC2, RIN3, PTHLH, TYW5, CXXC1, SPOPL, AMPD2, SELENON, MRPL53, CDH13, TRAF1, LIMS2, CCNK, CHSY1, HNRNPUL2, CKAP2, KRT86, TAF3, TET3, POGZ, GLMN, MSL2

Column: pcbi.1010761.s009.xlsx-Epi_GEMs-V738
Genes (44): MLXIP, CCNL2, FHIP2A, PARP16, ADA, POLH, POC1B, ZSWIM6, CEP135, FYRD1, FOXO3, IFT38, GRAP2, FHIP1B, YBEY, NAMPT, USP47, STARD3, PRRT2, SLC25A37, CCDC186, MLYCD, ABI3, FXYD1, RAMP2, MMP17, EXOC3, ZDHHC20, NFATC1, LPCAT1, ZC3H4, SENP6, PI3, RCBTB2, ACSL4, GABARAP, SH3BP2, PRMT7, TSPAN7, ARHGAP1, ZNF644, RNF19B, PIGB, MTMR3

Column: pcbi.1010761.s009.xlsx-Epi_GEMs-V739
Genes (44): TMEM91, C19orf33, TCTN3, THBD, FLCN, TNFRSF21, SLC25A36, AP1S2, CAMK1D, NUFIP2, ZNF12, THAP1, AKTIP, MMP9, PCNX4, NT5C3A, HBEGF, BOD1L1, LPAR2, NTS, POM121C, NHSL2, MLLT11, GSK3B, SFXN3, PSD4, CSNK1G3, PIK3R1, C21orf91, CDK17, IGFBP3, NPEPL1, CPD, ELK4, USP12, DCP2, HECTD4, DSE, ANKMY1, ATMIN, KAT6A, DDX60L, LIN37, HSPH1

Column: pcbi.1010761.s009.xlsx-Epi_GEMs-V740
Genes (43): HAGHL, RUFY1, SLCO4A1, OMA1, RAB27B, PAXBP1, CTSV, THAP12, CRY1, ACP5, HBB, GNG4, STMN3, SNX27, SECTM1, DNASE1L3, UHRF2, ASXL1, ABLIM1, RAMP1, CGAS, KIAA0232, FNDC3B, LRRC8C, BCLAF3, CDK5RAP1, ZG16B, EMP1, TMED5, MMP9, FAM91A1, WDTC1, ZSCAN9, IER2, RAB11FIP4, NBN, UBE3D, CNST, ZNF432, TP53I11, GATAD1, TCEAL9, PBX4

Column: pcbi.1010761.s009.xlsx-Epi_GEMs-V741
Genes (48): MGA, PPP4R3B, GNA15, PHKG1, SEC24D, ZFP62, CCDC9, RNF6, GOLM2, SPTY2D1, MIA3, RHCG, TPPP3, LYST, B3GNT5, KRT19, CLEC4C, APOOL, PIK3CD, PHTF2, NEU3, TMEM245, ULK1, SLC71A2, RAP1GDS1, C2CD4B, GPR82, LTB, PPFIBP1, GPATCH2L, TRIP12, AMDHD2, USP53, AP3M2, TMEM255B, RYBP, SCRN2, P4HA1, KDM5D, ADAM15, MADD, ABRAXAS1, ZNF652, XPC, ANKS3, SNIP1, EPM2AIP1, DMAC2L

Column: pcbi.1010761.s009.xlsx-Epi_GEMs-V742
Genes (46): SYK, QTMAN, PCED1A, MED13, ASPHD2, GALC, ADNP, RAB9A, FAM193B, PRSS8, XPO7, DXO, ZNF480, USPL1, NPL, SUPT20H, DNAJA4, WHAMM, DIABLO, JMY, EXOC3, KLHL3, NUPR1, ZNF398, PURA, CRTC1, SERINC5, MCF2L2, UBLCP1, ASCC3, EDEM1, TRAPPC14, P4HTM, THAP1, GPS2, ZNHIT6, MLXIP, SEMA6B, SYNE1, KLK11, SEC23IP, HIPK3, ZNF652, CLDN1, CTDSPL2, SH2D3A

Column: pcbi.1010761.s009.xlsx-Epi_GEMs-V743
Genes (47): TXNRD1, MICAL2, BCAM, LPGAT1, LINS1, MICA, PPIP5K2, RNF170, PCNX1, PPP4R3B, PUM2, SFSWAP, PTCD3, USP53, BRD9, ALS2, SMARCA2, ITGA1, MITF, PARD6B, TUBA1C, TRAPPC14, SEMA3B, POLK, ZNF141, SELENON, GZF1, NCOA3, RAP1GAP2, TXN, DMXL2, RIC3, PIEZO1, STC1, HELB, SLC4A8, PCOLCE, TGFBR1, CYBRD1, UNC119, ZSCAN18, ZNF124, BBC3, CREB3L2, RAB27B, RPRD1B, GPR27

Column: pcbi.1010761.s009.xlsx-Epi_GEMs-V744
Genes (44): SEC24A, CD81, PPP6R2, CSTF2T, BANK1, IL1RN, SSX2IP, SELENOM, CPSF2, EGFL7, ORC4, MXRA5, RAF1, RAB27A, ZNF75A, KDM3A, SORD, TUT7, LAMB1, CSAD, PPP6R3, NATD1, LDLRAP1, MIA3, SCAPER, CDK5R1, NAA30, ARMC8, BMPR2, ACAP3, KLK10, SHLD2, BRPF3, CPM, SETD1B, ZNF91, CDS2, DENND6A, ZNF83, SLA, HIP1R, SRCAP, GALK2, WASHC4

Column: pcbi.1010761.s009.xlsx-Epi_GEMs-V745
Genes (44): AGL, WDR11, KRT15, CAMK1D, LYL1, TAF8, RRP12, HGS, SELP, IDE, GOLM2, DNAJB1, RAB9A, ARSA, PPP1R3F, RNF4, USP10, DENND2D, EDN2, EMB, PIK3R1, ARL4A, RAB1B, ASXL1, ZNF236, IL12RB1, ANKAR, IPMK, RASSF3, OTUD5, AKR1C3, ZNF721, MOSPD2, TBC1D2B, HENMT1, INPPL1, CUL5, BRD10, ARHGAP12, AP1AR, POU2AF1, WWTR1, HAGHL, JAG2

Column: pcbi.1010761.s009.xlsx-Epi_GEMs-V746
Genes (42): SPRR2F, DDX51, LCE3D, TUBB2A, ITCH, INTS3, THAP2, ISG20, RALGAPA2, TSPOAP1, AGO3, ARHGAP27, SLC16A7, TULP4, LRRC14, SPTBN1, ADM5, FICD, CCNB2, NBR1, DDX3Y, L3MBTL3, KRT81, HMBOX1, CEP350, GADD45B, FSAF1, EXOC4, SELE, TANGO6, WDSUB1, AP1S2, STYX, MED14, CBFA2T2, JOSD1, EHBP1L1, NUP153, FOSL2, STS, PAFAH2, ATP6V1A

Column: pcbi.1010761.s009.xlsx-Epi_GEMs-V747
Genes (45): TTC38, GPR65, RAD1, CHST2, RBMXL1, CNOT10, ZNRF1, NBR1, HVCN1, ARHGAP17, SBF2, ZNF76, FKBP4, SCRN2, TMEM229B, MGST1, CD68, SNAP47, DST, WDR73, PIK3R1, SYNE3, MDC1, LYRM9, YY1AP1, ME2, IFRD1, CASP10, CENPV, SEC24C, FLVCR2, SLCO4A1, SLCO2B1, ZNF83, SLC25A38, ZKSCAN1, VPS41, CABIN1, SPIDR, D2HGDH, PIK3CA, FAM199X, PABIR2, MAFF, SMAD3

Column: pcbi.1010761.s009.xlsx-Epi_GEMs-V748
Genes (47): WDR82, ANKRD36B, RIF1, PBRM1, RNF44, ABHD13, ARAP3, NUP160, IFI44L, CCDC102B, TPP2, MRPL10, TLE3, ENTPD4, STK24, ZNG1B, SPOP, TFPI2, REL, MAP2K4, MAN2C1, EGLN1, KRT1, GPATCH2L, MIOS, PANK2, TMEM33, CWF19L2, ZNF107, SLC35E2B, CCNT2, NPTN, WDR6, MKNK1, CWF19L1, ADPRH, CHMP6, COL18A1, NLRC5, RPS6KB1, THAP12, RIT1, LPIN2, SYNPO, CLK4, POU2F2, GALT

Column: pcbi.1010761.s009.xlsx-Epi_GEMs-V749
Genes (40): NFE2L3, HIVEP2, MFSD11, DCP2, STRN3, RABEP2, TLE3, SLC39A8, PTPN12, RRP12, IKZF5, ALG13, TMEM127, DENND4C, NUDT7, SPATA2L, ERRFI1, FCGR2A, SETD1A, CEP192, RFX1, EML2, CLK4, FAM117B, SMCHD1, ZC3H7A, TMOD1, ZNF692, ID4, RUFY2, STRIP1, CCNL2, MLLT10, ZBTB49, TBPL1, CBX7, APOD, ATP11B, NCOA2, ZNF7

Column: pcbi.1010761.s009.xlsx-Epi_GEMs-V750
Genes (44): NAPB, B3GNT5, SNTB2, GGA2, PGD, PLAAT2, PBX2, CES4A, DHRS1, EPG5, PTHLH, MOSPD2, BCL2A1, USP9Y, CD14, PMEPA1, CEP295, CC2D1A, RAD9A, QRSL1, ATF7IP, ZNF7, KIFC2, PTX3, IFT38, TMEM45A, POLRMT, MAGEH1, CPA5, RNASEK, FAM110A, RFX2, DGKQ, CTBP1, BTN3A1, TSPAN5, STXBP3, RHOT1, TCAF2, RECQL, C6orf136, LYL1, SNRNP48, TMED5

Column: pcbi.1010761.s009.xlsx-Epi_GEMs-V751
Genes (37): GEM, ZBTB44, KLHL6, CDK1, STX12, SAMD9, B3GAT2, REL, TREM1, HNRNPLL, AGAP2, TRIM33, DGKE, FBXO42, LMCD1, RBM10, CSTF2T, HPS4, SBF1, URGCP, H2BC5, GTF2B, SHC1, STYX, MILR1, RC3H1, CWC25, KLF16, VHL, TMEM120A, NBPF19, MAP9, NIBAN1, PBRM1, PURA, MFSD11, USP49

Column: pcbi.1010761.s009.xlsx-Epi_GEMs-V752
Genes (47): ACOX1, SKI, ZBTB18, TAF1, ZNF44, TPP2, U2AF1, RNF44, SYNJ2BP, ATXN1, EFEMP1, ATM, CORO7, THAP7, GRHL1, CLU, BCL2L14, NUP98, ZNF567, PHKG2, RAD51D, WDR11, PRSS22, INTS8, NBEAL2, CCDC102B, SDCBP2, SNAPC1, USP7, CLN8, HSD17B7, ATAD2, APBB3, CAPN7, GPR160, SNTB2, OBI1, GAPVD1, ARID1B, LBH, DIP2B, RIGI, IRGQ, SYS1, PRCP, LRP1, RPL23A

Column: pcbi.1010761.s009.xlsx-Epi_GEMs-V753
Genes (46): NCOA3, ARID2, IP6K1, U2AF1, TMPRSS11B, IGFBP7, CRIP2, C2CD2L, COQ10A, BLTP1, TVP23C, PAQR3, UBQLN2, MANBA, MYBL2, TLR1, TBC1D4, TMEM167B, PRR12, RHEX, DIP2B, PRSS8, APOBEC3G, NFKB1, SEMA6A, VAMP4, FADS3, MYLIP, PTCD3, RCBTB1, USF3, RBM34, SNX22, NPDC1, SP2, TBC1D9, UHRF2, UNC119, ACSS2, PRKD3, ATP13A2, MAP4K5, ZFC3H1, TTC33, MSH3, RPS3

Column: pcbi.1010761.s009.xlsx-Epi_GEMs-V754
Genes (44): RUNDC1, GADD45A, RAB5B, LRRC8B, CEP350, ZNF2, PHF21A, PLEKHM1, ZBTB38, BDKRB2, PARP16, VCPIP1, PPP1R9B, MAP3K5, STAT6, ANGPTL4, SNAP47, KLHL27, SPHK2, ACSS2, ZNF595, SYNM, ATP6V1A, PI3, ABCC1, NFKBIB, UBA7, NTHL1, RRN3, FRMD8, ATG14, DENND11, FOXO1, ARL17A, DFFB, GOLPH3, RAB1B, RARRES1, MSL1, FNDC3A, CAMK1, SCYL2, DDI2, LTA4H

Column: pcbi.1010761.s009.xlsx-Epi_GEMs-V755
Genes (47): APOBEC3C, MALL, USP9X, WAPL, PAPPA, PANK4, SYNC, GALT, CFAP410, PPFIBP1, HPGD, PATZ1, CNOT6, H2BC11, INTS3, GCNT1, CSTF2T, ADPRH, STRN, VAV3, VCPIP1, RPRD1A, NAA25, RABEP2, KMT2C, PPP1R10, HPSE, RNF141, KBTBD7, DNAJC5, ADH7, XIAP, PBX4, ATM, KMT2D, PLXNC1, NCOA1, AP4S1, UXS1, DCAF5, OAS3, TAOK1, GOLGA7B, SEMA4A, XRCC4, ZXDC, SYNGR1

Column: pcbi.1010761.s009.xlsx-Epi_GEMs-V756
Genes (46): HAVCR2, ZNF2, ARID3A, DYNC1LI2, RHBDF2, SLC2A3, CDC42EP3, PTPRE, CCR5, DPY19L3, GLIPR2, SPHK2, EID3, U2AF1L4, DHX8, PBXIP1, GSK3B, MBD2, PIK3CA, SPRR2E, MDM2, PPP3R1, RUNX1, INPP5F, CEP170, RFX5, ZNF430, TRABD2A, ATF5, PRR7, ZNF263, PPFIA1, PLEKHA1, SMURF2, BCLAF3, TMEM176B, INSR, MAN2C1, WDR26, ZNF792, SAP25, USP33, APOBEC3G, ELL2, LPAR2, ODAPH

Column: pcbi.1010761.s009.xlsx-Epi_GEMs-V757
Genes (45): TOX2, NSUN5, PGAP3, TRAPPC2, TREM2, PPP6R2, RABEP2, SPIDR, SP140L, RP9, CFD, PRPS1, ARMCX3, MDC1, GAK, AP3S2, ACAP3, CLIC3, NCOA3, RAB27A, GOLM2, C6orf136, SLC43A2, ZNF600, PSME4, LACTB, WAPL, CD7, NHSL2, SETBP1, COP1, TUBGCP6, C1orf54, BMF, PRIMPOL, ZBTB38, SPEN, GPR18, ORAI2, CD38, ARAP2, OMD, KAT6A, SLC38A7, STAG1

Column: pcbi.1010761.s009.xlsx-Epi_GEMs-V758
Genes (45): NADSYN1, ATP2A3, UFL1, NCALD, RNASE1, SAMD9, ITGB8, C2CD3, EIF4E3, MAP3K8, RNF170, NLK, TMEM140, FRMD4B, ZMAT3, SIN3A, ITFG1, ZBTB43, ADCY7, ABHD3, ZC3H8, UBE2V1, CUL2, ITGAM, HENMT1, TREM1, CSF2, HERC4, TLK1, COA6, FRMD3, IL23A, LAG3, PTPN12, FYRD1, RND3, IRAK2, SIRAL2, SHPRH, F8A1, C21orf91, DCP1A, ZNF595, RGS1, ERCC5

Column: pcbi.1010761.s009.xlsx-Epi_GEMs-V759
Genes (44): NCBP3, CD40, IRF9, C1S, RFX5, SLC2A6, MXRA8, VPS45, PACS1, ARHGAP24, GADD45B, SIN3A, RGS1, ZNRF1, CISH, SPTBN1, APAF1, TAF4, ZNF394, CMPK2, UAP1, C1QTNF3, ZNF212, SPSB2, ZIK1, FHIP2B, LACTB, PRKRIP1, TEPSIN, PSPC1, RBP5, TRIQK, TENT2, DDX3Y, IL17RB, C2CD2L, GABPA, ARIH1, QRICH1, ACP5, KDM3A, SCAI, EXOC3, OXR1

Column: pcbi.1010761.s009.xlsx-Epi_GEMs-V760
Genes (44): SLC9A8, PLPP5, HYCC2, FMNL3, VPS13A, SELENON, AFAP1L2, LAG3, ALG13, FBXO11, RNF135, CCNA2, TRUB1, LTC4S, CLCN7, ATP2B4, MTMR10, STK38, MBD2, PSD4, CATSPER1, IL11, PTGIS, USP7, ZNF335, ZNF527, VCPIP1, NUP98, LHPP, KLHDC10, PPP1R12B, ZNF398, HEPHL1, STAT5A, DDX10, MIB1, ARMC8, ZNF430, CACNA1A, CUL5, SUSD1, IRF9, USP20, NAA25

Column: pcbi.1010761.s009.xlsx-Epi_GEMs-V761
Genes (47): IRF7, FAM117A, HGS, CHORDC1, PDLIM5, PRKAR2B, TMEM62, PPP6R2, NOL10, FNDC3A, ELN, ZNF589, KDM3A, KIAA2013, ELK4, AQP1, NFATC2IP, ASXL1, IFIT2, MIA2, NFIB, ST3GAL1, CPSF2, CASP10, UAP1, ADAM17, STAG3, PPIF, FAM217B, PLTP, PTGDS, FBXL17, TASOR, PLEKHA2, AARSD1, ELL2, SLC9A9, DOCK5, PBX3, GPALPP1, TYMS, RDH5, PARP6, CERT1, AKAP17A, WIPF3, YY1AP1

Column: pcbi.1010761.s009.xlsx-Epi_GEMs-V762
Genes (40): PIK3C2B, TMEM116, SLC49A3, RUFY1, ZNF385D, KLHL18, PPP1R12C, ISG15, PUS7L, BMF, ZNF397, XBP1, STIM2, GTPBP1, FOS, CRTC3, SERPINB5, MARK2, FGFR1, SP1, SLC6A6, AGO3, MPP7, ABCB1, NACC2, UBR4, HENMT1, FSAF1, SWAP70, HAS2, DICER1, SMIM5, SWSAP1, GBP5, ADARB1, NIBAN2, CREBBP, KMT5C, EPHX2, HILPDA
